Paper: PMC11348331 (part 2 of 3)
Gene lists read by software from the paper's tables and supplementary files (Rummagene). Names were converted to human gene symbols, whatever the organism studied; row order is not kept.

Column: pnas.2401687121.sd03.xlsx-Sheet1-Unnamed_1
Genes (2214): A1BG AACS ABCA9 ABCB9 ABCC6 ABCC8 ABCD2 ABCG8 ABHD11 ABHD12B ABHD14A ABHD5 ABI2 ABLIM2 ACACA ACD ACRV1 ACTL6B ACTN1 ACTN2 ACTR3B ACTR3C ACVR1C ADAM11 ADAM17 ADAM19 ADAM23 ADAM32 ADAM8 ADAMTS13 ADAMTS19 ADAMTS2 ADAMTS3 ADAMTS8 ADAMTSL1 ADARB1 ADCK2 ADCK5 ADCY1 ADCY9 ADCYAP1 ADD2 ADGRA2 ADGRB3 ADGRF5 ADGRL3 ADPRHL1 ADRA1B ADRA1D ADRA2C ADRB1 ADSL ADTRP AEBP2 AEN AFF3 AFG2B AGAP2 AGAP9 AGBL3 AGBL4 AGMAT AGRN AHCY AHI1 AHNAK2 AIFM2 AJAP1 AK5 AK7 AK8 AKAP5 AKAP8L AKT3 ALDH1L2 ALDH8A1 ALG14 ALG8 ALKAL2 ALKBH8 ALOX12B ALOXE3 ALS2 ALS2CL AMDHD2 AMER3 AMIGO2 AMMECR1 AMPH AMY2B ANGPTL6 ANK3 ANKEF1 ANKMY2 ANKRD27 ANKRD30BL ANKRD33B ANKRD34C ANKRD42 ANKRD49 ANKS3 ANO3 ANO5 ANTXR2 ANXA11 AOC2 AP1G2 AP1S1 AP1S3 AP4S1 AP5B1 APOBEC3G AQP11 AQP9 AR ARC ARFGEF3 ARHGAP10 ARHGAP20 ARHGAP26 ARHGAP32 ARHGAP44 ARHGEF28 ARHGEF3 ARHGEF33 ARHGEF7 ARK2C ARK2N ARL13B ARL15 ARL4A ARL6 ARL9 ARMC2 ARMC9 ARPP19 ARPP21 ARRDC1 ARRDC2 ART3 ASAP1 ASB2 ASB7 ASIC2 ASL ASPHD1 ASPHD2 ASTE1 ASXL3 ATAD2 ATL1 ATP11B ATP23 ATP2B1 ATP2B2 ATP6V0A2 ATP6V1H ATP7B ATP8A2 ATP8B1 ATP8B2 ATRNL1 ATXN7L2 AUNIP AXIN1 AZIN2 B3GNT2 B3GNT4 B4GALNT1 B4GALNT3 B4GALT2 B9D1 BACE2 BAG2 BAIAP2 BAIAP2L2 BAIAP3 BANP BASP1 BATF3 BBS12 BCL11A BDH1 BDNF BDP1 BEAN1 BEND4 BFSP1 BHLHE22 BHLHE40 BHMT2 BICC1 BIN3 BIVM BMAL1 BMP8A BMPER BPGM BRINP1 BRINP2 BRINP3 BSN BTBD10 BTBD9 BTC BTNL9 BZW2 C11orf87 C11orf97 C14orf132 C16orf95 C19orf44 C1QL2 C1QL3 C1RL C1orf115 C1orf159 C2 C20orf96 C2CD4C C2CD5 C2orf80 C3orf70 C3orf80 C5orf34 CA10 CA11 CA4 CA7 CABCOCO1 CABYR CACNA1A CACNA1B CACNA1C CACNA1D CACNA1E CACNA1F CACNA1G CACNA1H CACNA1I CACNA2D1 CACNA2D3 CACNB2 CACNB3 CACNB4 CACNG2 CACNG3 CADM2 CADPS CADPS2 CALB1 CALHM1 CALHM2 CALN1 CAMK1 CAMK1D CAMK1G CAMK2A CAMK2N1 CAMK4 CAMKK1 CAMKK2 CAMSAP3 CAND2 CAP2 CARMIL1 CARMIL2 CARNMT1 CARTPT CASQ1 CASTOR2 CAT CATSPER2 CAV2 CBFA2T3 CBLN2 CBLN4 CC2D1A CCDC102B CCDC112 CCDC13 CCDC138 CCDC157 CCDC171 CCDC191 CCDC24 CCDC28A CCDC3 CCDC34 CCDC43 CCDC59 CCDC61 CCDC68 CCDC74A CCDC74B CCDC85C CCDC88C CCKBR CCL28 CCL4L2 CCNA1 CCNF CCNO CCNYL1 CCR10 CD101 CD247 CD276 CD6 CD8A CDAN1 CDC25B CDC40 CDC6 CDC7 CDCA5 CDH10 CDH12 CDH13 CDH18 CDH22 CDH3 CDH8 CDH9 CDK20 CDK2AP1 CDK5RAP1 CDK5RAP2 CDK6 CDK7 CDKL1 CDKL2 CDKL5 CDON CDYL2 CEBPA CEBPD CEL CELF3 CELF5 CELSR3 CENPH CENPN CENPO CENPT CEP112 CEP126 CEP19 CEP295 CEP57L1 CEP76 CEP83 CEP85 CEP89 CERS6 CES2 CFAP119 CFAP210 CFAP221 CFAP251 CFAP263 CFAP36 CFAP418 CFAP43 CFAP44 CFAP46 CFAP52 CFAP65 CFAP69 CFAP96 CFC1 CFP CGREF1 CHAC2 CHAF1A CHAF1B CHCHD6 CHD5 CHEK2 CHKB CHN1 CHRM3 CHST8 CHSY3 CHTF18 CIAO1 CIBAR1 CIDEA CIMIP5 CIP2A CIT CKMT1B CKMT2 CLBA1 CLDN12 CLEC2L CLIC2 CLK4 CLN6 CLP1 CLSPN CLVS1 CLVS2 CLXN CMC2 CMTM4 CNKSR1 CNKSR2 CNNM1 CNTD1 CNTN4 CNTN6 CNTNAP2 COA6 COBL COG1 COG6 COL11A1 COL11A2 COL23A1 COL24A1 COL26A1 COL27A1 COL28A1 COL4A1 COL4A2 COL5A1 COL5A2 COLEC11 COLQ COP1 COPS5 CORO1A CORO6 CORO7 COX7A2L CPAMD8 CPEB1 CPNE4 CPNE5 CPNE8 CPNE9 CPOX CPXM2 CRABP2 CRACDL CREG2 CRHR1 CRHR2 CROT CRTC1 CRYBB1 CRYM CSMD1 CSMD2 CSMD3 CSNK1G1 CSPP1 CSRNP2 CSTF2 CTDSPL CTNNAL1 CTNND1 CTPS1 CTSS CUX2 CWF19L1 CYB561D1 CYP1B1 CYP2C8 CYP2D6 CYP2E1 CYP2U1 CYP46A1 CYP4X1 DAB1 DAB2 DACT1 DALRD3 DAPK1 DAPL1 DAW1 DBF4 DBNDD1 DCAF11 DCAF4 DCBLD1 DCC DCDC2 DCLK1 DCPS DCUN1D5 DCX DDN DDRGK1 DDX10 DDX51 DENND3 DENND6B DFFB DGAT2 DGKA DGKB DGKI DGKQ DHDH DHRS7C DHX33 DHX34 DIAPH1 DIAPH2 DIMT1 DKK2 DLG1 DLG2 DLGAP1 DLGAP2 DLGAP3 DLK2 DMC1 DMD DMGDH DNA2 DNAAF1 DNAAF11 DNAAF4 DNAAF5 DNAH1 DNAH5 DNAH6 DNAH7 DNAH9 DNAI4 DNAI7 DNAJC2 DNAJC24 DNAL1 DOC2A DOC2B DOCK2 DOCK3 DOK3 DOK5 DOK6 DPCD DPF1 DPH1 DPH2 DPT DPY19L2 DPYD DPYS DRC1 DRC11 DRC2 DRC3 DRC4 DRD1 DRP2 DSC2 DSCAM DSN1 DTWD1 DTWD2 DTX4 DUS2 DUSP14 DUSP19 DUSP2 DUSP6 DUSP9 DYDC2 DYNC2H1 DYNC2LI1 DYNLT5 DYRK3 DYSF DZIP3 E2F3 E2F5 EARS2 EBNA1BP2 EDC4 EEIG2 EFCAB6 EFCAB7 EFHC2 EFNA5 EGR2 EGR3 EGR4 EIF3C EIF3L EIF4E1B EIF4E3 EIPR1 ELAPOR1 ELK4 ELMOD1 ELP1 EME2 EML1 EMX1 ENC1 ENKUR ENPP5 ENTPD7 EPB41L2 EPB41L3 EPB41L4B EPCAM EPHA10 EPHA3 EPHA4 EPHA5 EPHA8 EPHB2 EPHX4 EPOP ERC2 ERCC1 ERFE ERI2 ERICH3 ERLIN1 ESRP1 ESYT3 ETV3 ETV4 EXD3 EXO5 EXOC6 EXPH5 EXTL1 F11R F13A1 FAAH2 FADS3 FADS6 FAHD2A FAM110C FAM117A FAM135B FAM13A FAM161B FAM162B FAM163B FAM178B FAM184B FAM227A FAM228A FAM228B FAM234A FAM241B FAM78A FAM78B FAM81A FANCA FANCM FANK1 FAP FARS2 FAT3 FAXC FBLN7 FBXL12 FBXL16 FBXL17 FBXL19 FBXL2 FBXL8 FBXO10 FBXO16 FBXO31 FBXO32 FBXO34 FBXO36 FBXO40 FBXO41 FBXW7 FBXW9 FCHO2 FFAR4 FGD1 FGF12 FGF14 FGF17 FHIP1A FHL2 FIGNL1 FILIP1L FIRRM FKBP14 FKBP1B FLRT2 FMN1 FMN2 FMNL1 FNDC9 FOXP1 FRAS1 FREM3 FRK FRMD4A FRMD6 FRMD8 FRMPD2 FRMPD4 FRRS1L FRY FSCN3 FSD1 FSD1L FSIP1 FSTL4 FTCD FUT1 FXYD5 FYRD1 FZD3 GABBR2 GABRA2 GABRA3 GABRA4 GABRA5 GABRB1 GABRB2 GABRB3 GABRD GABRG2 GABRG3 GALNT11 GALNT13 GALNT17 GALNT18 GALNT9 GALNTL5 GALNTL6 GALT GAP43 GAS7 GATB GBA1 GCNA GCNT4 GDA GDAP1 GDAP1L1 GDF7 GDPGP1 GEN1 GFOD1 GFRA2 GGCT GHR GINS1 GINS2 GLB1L3 GLCE GLIS3 GLMN GLP2R GLRA3 GLRB GLS GLS2 GLT1D1 GLT8D2 GNAL GNB1L GNB3 GNB5 GNG13 GOLGA8A GOLGA8B GOLT1A GOLT1B GPALPP1 GPAT3 GPATCH2 GPC6 GPHRA GPHRB GPR153 GPR180 GPR19 GPR22 GPR26 GPR6 GPR63 GPR68 GPR88 GPX3 GRAMD1C GRAMD2A GRAMD4 GRB10 GRB14 GRHL1 GRIA1 GRIA2 GRIA3 GRIA4 GRID2 GRIK4 GRIN2A GRIN2B GRM1 GRM2 GRM5 GRM7 GSDMB GSE1 GSG1L GSTO2 GTF2H3 GUCY1A2 GULP1 GVQW3 GYG2 HACD1 HACE1 HACL1 HARBI1 HARS2 HAS1 HCN1 HCN4 HDIP1 HDX HEATR1 HEATR3 HECTD2 HECTD4 HECW1 HECW2 HHAT HIC2 HIVEP2 HMGCLL1 HOMER1 HOOK1 HOPX HPCAL1 HS6ST1 HS6ST3 HSD11B1 HSPA12A HSPA14 HSPB3 HTR1E HTR2A HTR6 HYDIN HYKK HYLS1 ICA1 ICA1L ICAM5 IDUA IFT122 IFT172 IFT38 IFT54 IFT56 IFT57 IGFBP5 IGHMBP2 IGSF10 IGSF11 IGSF21 IGSF22 IGSF3 IGSF9B IKBIP IL12RB1 IL12RB2 IL16 IL27RA IL36R ILDR2 IMPG1 INCENP ING2 INHA INKA2 INO80 INPP4A INSL3 INSM1 INTS6L IPO11 IPO5 IQCC IQSEC2 IQSEC3 IRAK1BP1 ISG20L2 ITGA3 ITGA4 ITGA9 ITIH4 ITPKA ITPR1 ITPR3 JAG2 JAK3 JAKMIP1 JCAD JHY JMJD1C JPH1 JPH3 JPH4 KALRN KATNAL1 KATNB1 KBTBD11 KBTBD8 KCNA1 KCNA4 KCNB1 KCNB2 KCNC3 KCND2 KCND3 KCNG1 KCNG3 KCNH1 KCNH3 KCNH4 KCNH5 KCNIP3 KCNIP4 KCNJ12 KCNJ3 KCNJ4 KCNJ6 KCNJ9 KCNK1 KCNK10 KCNK12 KCNK9 KCNMA1 KCNMB2 KCNN1 KCNN2 KCNN3 KCNN4 KCNQ2 KCNQ4 KCNQ5 KCNS1 KCNS2 KCNT1 KCNT2 KCNV1 KCTD1 KCTD16 KCTD4 KDELR3 KDM1B KDM4A KDM5B KHDRBS2 KHDRBS3 KIAA0319 KIAA0753 KIAA0825 KIAA1328 KIAA1549 KIAA1549L KIAA1614 KICS2 KIF11 KIF17 KIF5C KIF9 KIFC2 KIFC3 KIRREL3 KITLG KLF10 KLF8 KLHL1 KLHL14 KLHL2 KLHL25 KLHL29 KLHL3 KLHL4 KLK5 KLK7 KMO KNDC1 KNTC1 KPNA1 KRT5 KRT86 KSR2 KY L1CAM L2HGDH L3HYPDH L3MBTL3 L3MBTL4 LAMA2 LAMB1 LAMC1 LAMP5 LARGE1 LARP1B LARS2 LCA5 LCN15 LDAF1 LDB2 LEFTY1 LEO1 LGI4 LHFPL4 LHFPL5 LHX2 LIAT1 LIMCH1 LIMD2 LIMS2 LIN7A LIN9 LINS1 LMO3 LMO4 LMO7 LMTK2 LNX1 LONRF1 LONRF2 LPCAT4 LRCH2 LRFN2 LRFN5 LRP11 LRRC10B LRRC2 LRRC27 LRRC28 LRRC34 LRRC4C LRRC56 LRRC57 LRRC7 LRRC8B LRRK1 LRRK2 LRRN1 LRRTM3 LRRTM4 LRTM2 LSMEM1 LTBP4 LTK LURAP1 LXN LYPD8 LZTFL1 LZTS1 LZTS3 MACIR MACROD2 MAD2L2 MADCAM1 MAEL MAFK MAL2 MALT1 MAMLD1 MAMSTR MAN1A1 MAN1C1 MANSC1 MAOB MAP2 MAP2K5 MAP3K21 MAP3K5 MAP6 MAP7 MAP7D3 MAPK10 MAPK11 MAPK13 MAPK14 MAPK4 MAPKAPK5 MAPKBP1 MARK1 MAS1 MAST1 MASTL MATCAP2 MATK MB21D2 MBNL2 MCF2L2 MCM8 MDGA1 MDH1B ME1 MECR MED21 MED31 MED7 MED8 MEF2C MEI1 MEIS2 MEIS3 MELTF MEST MET METTL21C METTL2A MEX3B MGAT5B MGST1 MICAL1 MICAL2 MICAL3 MINDY3 MIPOL1 MIS18A MIS18BP1 MKX MLF1 MLIP MLXIPL MMAA MMD MMP17 MMP23B MN1 MNAT1 MNMIP1 MOB1B MOK MORN1 MORN3 MORN4 MORN5 MOSPD1 MOV10L1 MOXD1 MPHOSPH6 MPHOSPH9 MPO MPP7 MPPED2 MRAP2 MRI1 MRM1 MROH1 MRPS30 MSANTD1 MSANTD3 MSRA MSS51 MT1A MTA3 MTERF1 MTFMT MTHFD1 MTMR12 MTMR7 MTRR MTUS2 MUC12 MUC20 MYADML2 MYBBP1A MYBL1 MYH10 MYH9 MYLIP MYLK MYLK4 MYO15A MYO1B MYO1D MYO5A MYO5C MYO9A MYOM2 MYOT MYSM1 MYT1L NAGPA NALF1 NAPA NAT9 NBEA NBN NBPF11 NCAPD3 NDOR1 NDST3 NDUFAF7 NECAB1 NECTIN3 NEDD4L NEGR1 NEIL1 NEK2 NELFA NELL1 NELL2 NETO1 NEU3 NEURL1B NEURL4 NEUROD2 NEUROD6 NGEF NHSL3 NIM1K NIN NIPAL2 NIPSNAP1 NKAIN1 NKAIN2 NLK NLN NLRP2 NME5 NME7 NME9 NMNAT1 NMNAT2 NMRK1 NOCT NOD1 NOL10 NOL4 NOL6 NOP2 NOS2 NOXA1 NOXO1 NPAS2 NPAS4 NPDC1 NPEPL1 NPHP1 NPHP4 NPIPA5 NPM2 NPPA NPTX1 NPTX2 NPW NPY1R NQO2 NR2C2AP NR4A1 NR4A3 NRCAM NREP NRG3 NRG4 NRGN NRN1 NRSN1 NRXN1 NRXN3 NT5DC3 NTNG1 NTSR1 NUBP1 NUDT11 NUFIP1 NUP35 NUP93 NUPR2 NWD2 OBSCN OCA2 ODAD3 ODAD4 OLFM1 OLFM3 OLFM4 ONECUT2 OPCML OPN3 OPN4 OPRD1 OPRL1 OPTN ORC6 OSBP2 OSBPL5 OSBPL8 OSCP1 OTOA OTOGL OTUB2 OTUD3 OTUD7A OVGP1 OVOL2 OXGR1 OXNAD1 OXR1 P2RX7 P2RY14 P3H2 P3H3 P3H4 PABPC1L PACSIN1 PADI4 PAH PAK1 PAK3 PAK5 PALMD PAMR1 PAPSS2 PAQR3 PAQR9 PARD6B PARP8 PASK PATJ PAX7 PBX4 PCDH8 PCDH9 PCDHB14 PCDHB3 PCED1B PCGF6 PCID2 PCLO PCNX2 PCSK1 PCSK2 PCSK6 PDCD11 PDCD6 PDE10A PDE1B PDE1C PDE2A PDE4D PDE5A PDE6B PDE7B PDGFD PDIA2 PDIA5 PDK3 PDP1 PDXDC1 PDZD2 PDZD7 PDZRN3 PEBP4 PENK PER2 PEX11G PEX3 PEX5L PGBD5 PHACTR1 PHLDB2 PHLPP2 PHTF1 PHYHIP PI15 PI4KA PIERCE2 PIGG PIGZ PIK3R1 PIM2 PIP4K2C PIR PITPNM2 PITPNM3 PKD1 PKDCC PKIA PKIG PKNOX2 PLA2G4A PLA2G7 PLA2R1 PLAG1 PLB1 PLCB1 PLCD4 PLCH2 PLCL1 PLCL2 PLEKHA5 PLEKHA6 PLEKHD1 PLEKHF2 PLEKHG5 PLEKHM3 PLGLB1 PLK1 PLK2 PLK5 PLP2 PLPPR5 PLS1 PLXNA1 PLXNA2 PLXND1 PMS2 PNCK PNLDC1 PNMA3 PNMA5 PNMT POC1A POC5 PODXL POLD1 POLD3 POLN POLR3F POLR3G POP1 POU3F1 POU6F2 PPARG PPARGC1A PPARGC1B PPAT PPFIA2 PPFIBP1 PPHLN1 PPIL6 PPL PPM1E PPM1L PPP1R12A PPP1R13B PPP1R14C PPP1R16B PPP1R21 PPP2R2C PPP3CA PPP4R4 PPP6R1 PRAG1 PRDM10 PRDM15 PRDM8 PRELID3A PREP PRICKLE1 PRICKLE2 PRKAA2 PRKAG2 PRKAR2B PRKCB PRKCD PRKCG PRKCI PRKG2 PRMT8 PRMT9 PRPF18 PRPS2 PRR16 PRRG3 PRSS12 PRSS16 PRSS23 PRSS3 PRTN3 PSPH PSTK PTBP3 PTCH2 PTCHD1 PTGES PTGIS PTGS2 PTH2R PTK2B PTPDC1 PTPN1 PTPN13 PTPN20 PTPN3 PTPN4 PTPN5 PTPRB PTPRD PTPRF PTPRK PTPRN2 PTPRO PTPRR PTRH1 PUM3 PUS1 PUS10 PUS7 PUSL1 PXYLP1 PYDC1 PYGL QPCTL QTMAN QTRT2 R3HDM1 RAB11FIP1 RAB11FIP3 RAB11FIP5 RAB15 RAB23 RAB24 RAB27B RAB36 RAB37 RAB3D RAB40B RAB40C RAB7B RAB9B RABGAP1L RABL2A RAD1 RAD18 RAD54B RAD9A RAI2 RALYL RANBP10 RAP1GAP RAP1GAP2 RAP2B RAPGEF5 RAPGEFL1 RAPH1 RARA RARB RARRES1 RARS1 RASAL2 RASD1 RASGEF1A RASGRF1 RASGRF2 RASGRP1 RASIP1 RASL10A RASL11B RAVER1 RBBP8 RBFOX1 RBM11 RBM24 RBM4 RBM48 RBP4 RCAN2 RCE1 RCOR1 RCOR2 RDH12 RDH13 RECK RECQL4 REEP3 RELB RERGL RESP18 REXO5 RFC3 RFC4 RFC5 RFLNA RFT1 RFTN1 RFX2 RFX3 RFX8 RFXAP RGL1 RGN RGS11 RGS14 RGS2 RGS4 RGS6 RGS7 RGS7BP RHBDL2 RHCG RHEBL1 RHOBTB1 RHOBTB2 RHOF RHOV RHPN1 RIC8B RIIAD1 RILPL1 RILPL2 RIMKLA RIMS3 RIN1 RINT1 RIOX2 RIPOR2 RIT2 RLIG1 RMDN2 RMI2 RNASEH1 RND1 RNF112 RNF123 RNF144A RNF149 RNF150 RNF175 RNF207 RNF212 RNF24 RNFT1 ROCK2 ROPN1L RORB RPF2 RPGRIP1L RPH3AL RPP40 RPS26 RPS6KA3 RPS6KA6 RPS6KC1 RPS6KL1 RRAS2 RRP12 RSPH1 RSPH14 RSPH3 RSPH9 RSPO2 RTKN2 RTN4R RTN4RL1 RTN4RL2 RTP1 RYR2 RYR3 SACK1D SACK1H SAMD12 SANBR SATB2 SAXO2 SBK1 SCAI SCAND3 SCN1A SCN2A SCN3A SCN3B SCN4B SCN8A SCPEP1 SCYL3 SDCBP2 SDR16C5 SEC14L2 SEC14L5 SEC24A SEC24D SELENON SEMA3C SEMA4F SEMA5B SEMA6D SERPINB8 SERPINE2 SERTAD2 SERTM1 SETD6 SEZ6L SFI1 SFTPD SGCD SGPP2 SGSM1 SH2D5 SH3BGRL2 SH3GL2 SH3GL3 SH3RF2 SH3YL1 SHANK1 SHANK2 SHISA7 SHISA9 SHROOM3 SIAE SIAH2 SIDT1 SIPA1L1 SIRT5 SKAP2 SKP2 SLC12A2 SLC12A8 SLC13A3 SLC16A10 SLC16A7 SLC17A5 SLC17A6 SLC17A7 SLC22A4 SLC24A4 SLC25A37 SLC25A41 SLC25A45 SLC26A4 SLC26A8 SLC27A2 SLC2A12 SLC2A13 SLC2A6 SLC30A3 SLC30A4 SLC35D4 SLC35E4 SLC35F2 SLC35F3 SLC36A1 SLC37A1 SLC38A6 SLC38A7 SLC38A8 SLC39A14 SLC39A8 SLC41A2 SLC43A1 SLC4A10 SLC60A1 SLC60A2 SLC67A1 SLC68A1 SLC6A15 SLC6A6 SLC6A7 SLC8A2 SLC8A3 SLC9A5 SLCO2A1 SLF1 SLIT1 SLIT2 SLIT3 SLITRK5 SLN SLX4 SMAD1 SMAD3 SMKR1 SMN1 SMN2 SMPD3 SMPX SMYD3 SND1 SNED1 SNN SNTG1 SNTG2 SNUPN SNX32 SNX8 SOBP SOHLH1 SORCS1 SORCS3 SOSTDC1 SOWAHA SPA17 SPAG1 SPAG6 SPATA24 SPATA2L SPATA33 SPATA7 SPATS2 SPATS2L SPDEF SPEF1 SPEF2 SPHKAP SPICE1 SPIDR SPON2 SPRED2 SPRY1 SPTB SPTBN2 SPTBN4 SRPK1 SRPX SRRM3 SRRM4 SRSF12 SSBP4 SSC4D SSC5D SSTR1 SSTR3 SSX2IP ST6GALNAC5 ST7 ST8SIA3 ST8SIA5 STAB1 STAP2 STAT4 STEAP1 STEAP2 STIL STK11IP STK32C STK36 STK39 STK40 STKLD1 STPG1 STRBP STRC STRIP2 STS STUM STX10 STX1A STX2 STX3 STX6 STXBP5L STYK1 STYXL1 SULT1A2 SULT2B1 SUSD1 SUSD4 SUSD5 SUV39H2 SV2B SV2C SVEP1 SVOP SYBU SYCE1 SYCP2 SYN3 SYNDIG1 SYNE1 SYNGAP1 SYNJ2 SYNPO SYNPO2 SYT1 SYT12 SYT16 SYT3 SYT5 SYT7 TADA2A TAF1B TAF4B TAMALIN TARBP1 TASP1 TBC1D19 TBC1D24 TBC1D30 TBC1D31 TBC1D32 TBC1D3L TBR1 TC2N TCERG1L TCP10L TCTN2 TDG TDO2 TDP1 TDRD6 TDRD9 TDRKH TECTA TEDC2 TEK TENM4 TENT2 TESC TESPA1 TET3 TEX29 TFAP2E TFB2M TFDP2 TGFBR3L THBS3 THG1L THOC3 THPO THRB TIE1 TIGAR TIGD7 TLE1 TLK1 TMCO4 TMEM107 TMEM108 TMEM116 TMEM117 TMEM120B TMEM121B TMEM131L TMEM132B TMEM132D TMEM132E TMEM143 TMEM150C TMEM151B TMEM158 TMEM161A TMEM163 TMEM178A TMEM178B TMEM191B TMEM191C TMEM192 TMEM196 TMEM200A TMEM232 TMEM234 TMEM266 TMEM38A TMEM39B TMEM43 TMEM44 TMEM52 TMEM52B TMEM63C TMEM64 TMEM65 TMEM67 TMEM74 TMEM74B TMOD1 TMX3 TNFRSF11A TNFRSF14 TNFRSF18 TNFRSF25 TNFSF13B TNNC2 TNNI3K TNNT2 TNPO1 TNR TOM1L1 TONSL TOP6BL TPBG TPD52 TPMT TPX2 TRAF3 TRAF5 TRAF6 TRAM2 TRANK1 TRAPPC13 TRHDE TRIB3 TRIM11 TRIM17 TRIM35 TRIM36 TRIM45 TRIM46 TRIM54 TRIM58 TRIM69 TRIM9 TRIP13 TRIT1 TRMT44 TRMT61B TRMU TRPC1 TRPC6 TRPM2 TRPM7 TRPV3 TSGA10 TSNAXIP1 TSPAN13 TSPAN17 TSPAN19 TSPAN33 TSPOAP1 TTC21A TTC39A TTC8 TTF2 TTLL1 TTLL11 TTLL5 TTN TUB TUBA8 TUBGCP4 TVP23A TWIST1 TXLNB TXNRD3 TYRO3 TYRP1 TYW1B TYW5 UBAP1L UBE2E2 UGGT2 ULBP2 ULK4 UNC13A UNC13C UNC5A UNC5D UNC80 UPP2 URGCP USHBP1 USP2 USP25 USP43 UTP23 UTP4 VEGFD VEZT VILL VIPR1 VIPR2 VLDLR VPS13A VPS16 VPS53 VPS9D1 VRK1 VSTM2A VWA3A VWA7 VWCE WASF1 WDHD1 WDR17 WDR35 WDR46 WDR53 WDR54 WDR7 WDR86 WIPF2 WNT10A WNT10B WNT2 WNT3 WSCD2 WTIP WWC1 WWC3 XKR9 XYLT1 YBX2 YEATS2 YPEL1 ZBBX ZBTB10 ZBTB18 ZBTB24 ZBTB46 ZBTB49 ZBTB7C ZBTB8A ZC2HC1A ZC2HC1C ZC3H14 ZC3H8 ZCCHC18 ZDBF2 ZDHHC11B ZDHHC14 ZDHHC23 ZFAT ZFP69 ZFPM2 ZFR2 ZFYVE28 ZGRF1 ZKSCAN4 ZMAT4 ZMYND12 ZNF138 ZNF16 ZNF165 ZNF184 ZNF189 ZNF19 ZNF2 ZNF200 ZNF202 ZNF214 ZNF215 ZNF230 ZNF233 ZNF236 ZNF26 ZNF264 ZNF28 ZNF280C ZNF284 ZNF30 ZNF304 ZNF329 ZNF335 ZNF337 ZNF34 ZNF341 ZNF354A ZNF354B ZNF354C ZNF365 ZNF367 ZNF382 ZNF385B ZNF391 ZNF398 ZNF418 ZNF420 ZNF425 ZNF439 ZNF440 ZNF441 ZNF449 ZNF461 ZNF469 ZNF473 ZNF493 ZNF500 ZNF519 ZNF528 ZNF540 ZNF549 ZNF554 ZNF563 ZNF567 ZNF57 ZNF583 ZNF584 ZNF585B ZNF594 ZNF613 ZNF623 ZNF626 ZNF658 ZNF667 ZNF682 ZNF692 ZNF697 ZNF707 ZNF721 ZNF727 ZNF737 ZNF749 ZNF774 ZNF777 ZNF786 ZNF79 ZNF804A ZNF823 ZNF827 ZNF829 ZNF831 ZNF843 ZNG1E ZNG1F ZP3 ZRANB3 ZSCAN22 ZSCAN31 ZWILCH ZWINT ZYX

Column: pnas.2401687121.sd04.xlsx-Sheet1-Dataset_S4_Genes_showing_upregulation_in_Layer_V_VI_cortico-cortical_projection_neurons_in_single_cell_data_from_Velmeshev_et_al_2019_at_FDR_p_0_01
Genes (1731): AACS ABCA7 ABCA9 ABCB9 ABCC8 ABCG8 ABHD12B ABHD14A ABHD6 ABI2 ABLIM2 ABRACL ACACA ACE ACOT4 ACTL6B ACTN1 ACTN2 ACTR3B ACTR3C ADAM11 ADAM19 ADAM23 ADAM32 ADAMTS19 ADAMTS2 ADAMTS3 ADAMTS8 ADAT2 ADCK2 ADCK5 ADCY1 ADCY9 ADCYAP1 ADD2 ADGRB2 ADGRB3 ADGRL3 ADPRHL1 ADRA1B ADRB1 ADTRP AEBP2 AFF3 AGAP2 AGBL4 AGMAT AHNAK2 AHR AIRIM AJAP1 AK5 AK7 AK8 AKAP5 AKR1C1 AKT3 ALDH1A2 ALDH1L2 ALDH8A1 ALS2 AMER3 AMPH AMY2B ANGPTL1 ANGPTL6 ANK3 ANKMY2 ANKRD27 ANKRD30BL ANKRD33B ANKRD42 ANO3 ANTXR2 ANXA11 AP1G2 AP1S1 AP1S3 APBA2 ARAP2 ARC ARFGEF2 ARHGAP18 ARHGAP20 ARHGAP26 ARHGAP32 ARHGAP44 ARHGEF28 ARHGEF3 ARHGEF33 ARHGEF7 ARK2C ARK2N ARL15 ARL4D ARMC2 ARMC9 ARPP19 ARPP21 ARSJ ARSK ART3 ASAH2B ASAP1 ASIC2 ASXL3 ATG16L1 ATL1 ATOH7 ATP23 ATP2B1 ATP2B2 ATP2B4 ATP6V1H ATP7B ATP8A2 ATP8B1 ATRNL1 AUNIP AXIN1 AZIN2 B3GALT2 B3GLCT B3GNT2 B3GNT4 B4GALNT1 B4GALNT3 BACE2 BAIAP2 BAIAP2L2 BASP1 BATF3 BBIP1 BBLN BBS7 BCL11A BCL11B BCO2 BDNF BEAN1 BFSP1 BHLHE22 BHLHE40 BHMT2 BICDL2 BIN3 BIVM BMAL1 BMP8A BMPER BPGM BRINP1 BRINP2 BRINP3 BSN BTBD10 BTBD9 BTC BTNL9 BZW2 C11orf87 C11orf97 C16orf95 C1QL3 C1orf115 C1orf159 C1orf226 C1orf53 C2 C20orf203 C2CD3 C3orf80 C5orf34 C8orf34 C9orf40 CA10 CA11 CA7 CABCOCO1 CABYR CACNA1B CACNA1C CACNA1D CACNA1E CACNA1F CACNA1G CACNA1H CACNA1I CACNA2D1 CACNA2D3 CACNB3 CACNB4 CACNG2 CACNG3 CACNG8 CADM2 CADPS CADPS2 CALHM1 CALHM2 CALN1 CAMK1 CAMK1D CAMK1G CAMK2A CAMK4 CAMKK1 CAMKK2 CAMSAP3 CAP2 CARMIL1 CARMIL2 CARNMT1 CATSPER2 CATSPERE CBLN2 CCDC112 CCDC138 CCDC14 CCDC157 CCDC171 CCDC177 CCDC24 CCDC28A CCDC3 CCDC34 CCDC6 CCDC68 CCDC74A CCDC77 CCK CCKBR CCL28 CCNB1 CCNYL1 CD276 CD52 CD6 CD8A CDC40 CDCA5 CDH10 CDH11 CDH12 CDH13 CDH18 CDH2 CDH22 CDH6 CDH8 CDH9 CDHR3 CDK14 CDK5RAP1 CDK6 CDK7 CDKL2 CDKL5 CDON CDYL2 CELF4 CELF5 CEMIP2 CENPF CENPT CENPW CEP112 CEP15 CEP162 CEP19 CEP70 CEP85 CERS6 CFAP119 CFAP210 CFAP221 CFAP251 CFAP263 CFAP43 CFAP44 CFAP46 CFAP52 CFAP65 CFAP69 CFAP96 CHAC2 CHAF1A CHAF1B CHD5 CHEK2 CHGB CHMP3 CHN1 CHRM2 CHRM3 CHST8 CHSY3 CIAO1 CIBAR1 CIDEA CIMIP5 CIP2A CIT CKMT1A CKMT1B CLBA1 CLDN12 CLEC2L CLIC2 CLK4 CLPSL1 CLSPN CLSTN2 CLVS2 CLXN CMTM4 CNIH2 CNIH3 CNKSR2 CNNM1 CNR1 CNTD1 CNTN4 CNTN6 CNTNAP1 CNTNAP2 COA6 COBL COG1 COG6 COL21A1 COL22A1 COL24A1 COL26A1 COL5A2 COLEC11 COLQ COMMD9 CORO1A CORO2A CORO6 CPEB1 CPNE4 CPNE5 CPNE7 CPNE9 CPOX CPS1 CPVL CPXM2 CRABP2 CRACDL CREB3L1 CREG2 CRHR1 CRIM1 CROT CSMD1 CSMD2 CSMD3 CSRNP2 CTDSPL CTNNA2 CTNNAL1 CTSS CTXN1 CYB561 CYP26B1 CYP2C8 CYP2E1 CYP4X1 DACH1 DACH2 DALRD3 DAW1 DBF4 DCC DCDC2 DCHS2 DCLK1 DCX DDAH1 DDB2 DDN DDX10 DENND3 DENND6B DGAT2 DGKB DGKH DGKI DHDDS DIRAS2 DKK2 DLG2 DLGAP1 DLGAP2 DLGAP3 DLK2 DMC1 DMD DMGDH DMXL2 DNA2 DNAAF1 DNAAF10 DNAAF11 DNAAF5 DNAH5 DNAH6 DNAH7 DNAH9 DNAI4 DNAI7 DNAJC2 DNAL1 DOC2A DOCK3 DOK6 DPCD DPF1 DPH1 DPP10 DPT DPY19L2 DPYD DPYS DRC1 DRC2 DRD1 DRD5 DRP2 DSCAM DUSP14 DUSP19 DUSP2 DUSP6 DYDC2 DYNC2LI1 DYRK2 DYSF DZIP3 E2F1 E2F3 E2F5 ECT2 EEIG2 EFCAB6 EFCAB7 EFNA5 EFNB2 EFNB3 EGR3 EGR4 EHD3 EIF4E1B EIF4E3 ELAPOR1 ELAVL2 ELAVL4 ELK4 ELOVL4 EMB EME2 EMX1 ENC1 ENPP5 ENTPD7 ENTREP2 EPB41 EPB41L4B EPHA10 EPHA4 EPHA5 EPHA7 EPHB6 EPHX4 EPOP ERC2 ERCC6 ERFE ERICH3 ESRP1 ESRRG ESYT3 ETS2 EXO5 EXOC6 EXOSC9 EXPH5 EXTL1 F12 FAAH2 FABP3 FABP6 FADS3 FADS6 FAM135B FAM161B FAM163B FAM227A FAM228A FAM241A FAM241B FAM78A FAM78B FAM81A FANCA FANCM FANK1 FAP FAR2 FARS2 FAT3 FAXC FBXL16 FBXL2 FBXL8 FBXO16 FBXO31 FBXO32 FBXO34 FBXO40 FBXO41 FBXW7 FEZF2 FGF12 FGF14 FHL2 FKBP14 FKBP1B FLNB FLRT3 FMN1 FMN2 FMNL1 FOXP1 FOXP2 FRAS1 FRK FRMD4A FRMD6 FRMD8 FRMPD4 FRRS1L FRY FSCN3 FSD1 FSD1L FSIP1 FSTL4 FSTL5 FTCD FXYD7 FYRD1 FZD3 GABBR2 GABRA3 GABRA4 GABRA5 GABRB3 GABRG2 GABRG3 GABRQ GAL GALNT11 GALNT12 GALNT14 GALNT17 GALNT9 GALNTL5 GALT GAP43 GATB GBA1 GBE1 GCNA GCNT1 GCNT4 GDA GDAP1 GEMIN2 GEN1 GFOD1 GFRA1 GFRA2 GINS1 GJC1 GLB1L3 GLCE GLDC GLP2R GLRB GLRX2 GLS GLS2 GLT1D1 GLT8D2 GMCL1 GNA15 GNB1L GNB3 GNB5 GNPNAT1 GNPTAB GOLGA6L10 GOLGA6L4 GOLT1A GOLT1B GPAT3 GPATCH2 GPHRA GPHRB GPR150 GPR153 GPR180 GPR22 GPR26 GPR37 GPR63 GPR68 GREM1 GRHL1 GRIA1 GRIA2 GRIA3 GRIK2 GRIK3 GRIK4 GRIN2A GRIN2B GRK6 GRM1 GRM2 GRM5 GRM7 GRM8 GSDMB GSE1 GSG1L GUCY1A1 GUCY1A2 GULP1 GUSB GVQW3 HARS2 HBA1 HBQ1 HCN1 HDIP1 HEATR3 HECW1 HECW2 HERC1 HHAT HIC2 HIVEP2 HIVEP3 HMGCLL1 HMGCR HNRNPLL HOMER1 HOOK1 HPCA HR HRH1 HRK HS3ST2 HS3ST4 HS3ST5 HS6ST3 HSD11B1 HSPA12A HSPB3 HTR1E HTR2A HTR5A HTR7 HYAL3 HYDIN HYKK HYLS1 ICA1 ICA1L ICAM5 ICE1 IER5 IFT54 IFT56 IFT57 IGFBP2 IGFBP5 IGSF21 IGSF22 IGSF9B IL12RB1 IL12RB2 IL33 IL36R IMPG1 INCENP ING2 INHA INKA2 INPP4A IQSEC2 IQSEC3 IRAK1BP1 ISLR ISLR2 ITGA11 ITGA3 ITGB1BP1 ITGB8 ITIH4 ITPKA ITPR1 JAG2 JAK3 JAKMIP1 JAKMIP2 JAZF1 JCAD JHY JMJD1C JPH1 JPH3 JPH4 KALRN KATNAL1 KATNB1 KBTBD8 KCNA1 KCNA4 KCNB1 KCNB2 KCNG3 KCNH1 KCNH3 KCNH4 KCNH6 KCNIP3 KCNIP4 KCNJ6 KCNJ8 KCNJ9 KCNK1 KCNK10 KCNK12 KCNK9 KCNMA1 KCNMB4 KCNN1 KCNN2 KCNQ2 KCNQ3 KCNQ5 KCNS2 KCNT1 KCNT2 KCNV1 KCTD1 KCTD16 KDM1B KHDRBS2 KHDRBS3 KIAA0319 KIAA0513 KIAA0753 KIAA0825 KIAA1549 KIAA1549L KICS2 KIF17 KIF21B KIF5A KIF9 KIFAP3 KIRREL3 KLF10 KLF8 KLHL1 KLHL2 KLHL29 KLHL3 KLHL4 KLK5 KLK7 KNTC1 KRT86 KSR2 L2HGDH L3HYPDH L3MBTL3 LAMB1 LAMC1 LARGE1 LARP1B LCA5 LCN15 LDAF1 LDB2 LGI4 LHFPL4 LHFPL5 LHX2 LIMD2 LIN7A LIPA LMO3 LMO4 LMO7 LMTK2 LNX1 LNX2 LONRF1 LPCAT4 LRFN2 LRFN3 LRFN5 LRP11 LRP1B LRP2 LRRC2 LRRC27 LRRC28 LRRC55 LRRC56 LRRC57 LRRC7 LRRK1 LRRK2 LRRN2 LRRN3 LRRTM4 LRTM2 LSAMP LSM11 LSMEM1 LTBP4 LURAP1 LY6D LYPD8 LZTFL1 MACIR MACROD2 MAEL MAGI3 MAL2 MAMDC2 MAMSTR MAOB MAP1B MAP2 MAP2K1 MAP3K21 MAP3K9 MAP6 MAP7D2 MAPK10 MAPK11 MAPK13 MAPK14 MARCHF11 MARCHF4 MARK1 MAS1 MAST1 MATCAP2 MATK MCM8 MDGA2 MDH1B ME1 MECR MED21 MED27 MED31 MEI1 MEIS3 MESP2 MEST MFSD6 MGST1 MICAL2 MICAL3 MINDY3 MIPEP MIPOL1 MIS18A MIS18BP1 MKX MLF1 MLIP MLXIPL MMD MMP16 MMP17 MNAT1 MNMIP1 MNS1 MORN1 MORN3 MORN5 MOV10L1 MOXD1 MPHOSPH9 MPO MPP7 MRAP2 MREG MSRA MSS51 MTARC2 MTERF1 MTFMT MTMR12 MTNAP1 MTUS2 MUC12 MYBPC1 MYC MYH10 MYLIP MYLK4 MYO15A MYO16 MYO1D MYO5A MYO5C MYOM2 MYSM1 MYT1L NAALAD2 NAB1 NAF1 NAGPA NALF1 NANP NAPG NAV3 NBEA NCAM2 NCAPG2 NDST3 NDUFAF7 NECAB1 NECTIN3 NEDD4L NEFH NEFL NEFM NEGR1 NEIL1 NELL1 NELL2 NETO1 NEU3 NEURL4 NEUROD2 NEUROD6 NFRKB NFS1 NFXL1 NGEF NHSL3 NIN NIP7 NIPAL2 NIPSNAP1 NIT2 NKAIN2 NKD2 NLK NLN NLRP2 NME5 NME7 NMNAT1 NMNAT2 NMNAT3 NMT2 NOCT NOL12 NOS1AP NPAS2 NPAS4 NPDC1 NPHP1 NPHP4 NPIPA5 NPM2 NPPA NPTX1 NPTX2 NPW NPY1R NR4A2 NR4A3 NRCAM NRG3 NRGN NRN1 NRP1 NRSN1 NRXN3 NTNG2 NTSR1 NUAK1 NUDT10 NUDT11 NUDT7 NUMBL NUPR2 NWD2 OCA2 ODAD3 OGG1 OLFM1 OLFM3 OLFML2B OPCML OPN3 OPN4 OPRD1 OPRK1 OPRL1 OPRM1 OPTN ORC6 OSBPL8 OTOA OTOGL OTUB2 OTUD3 OTUD7A OVGP1 OVOL2 OXR1 OXSM P2RX7 P4HA2 PACSIN1 PADI4 PAK1 PAK3 PAK5 PALS2 PAOX PAPSS1 PAQR9 PARD6B PARP8 PASK PAX7 PBX4 PCDH9 PCGF6 PCLO PCNX2 PCP4 PCSK1 PCSK2 PDE10A PDE2A PDE4A PDE4D PDGFC PDIA2 PDK3 PDP1 PDXDC1 PDYN PDZD7 PDZRN3 PDZRN4 PEX5L PFKP PGBD1 PGBD5 PHACTR1 PHLDA2 PHLDB2 PHLPP2 PHTF1 PI15 PI4KA PID1 PIERCE2 PIGZ PIK3R1 PIP4K2C PIP5K1C PIR PITPNM2 PITPNM3 PKD1 PKDCC PKIA PKIG PLA2G4A PLA2G7 PLAC9 PLAG1 PLCB1 PLD5 PLEKHA5 PLEKHA6 PLEKHD1 PLEKHG5 PLEKHM3 PLK2 PLXNA2 PMS2 PNMA5 PNMA8C PNO1 POC1A POC5 POLN POLR3G POPDC3 POSTN POU3F1 POU6F2 PPARGC1B PPFIA2 PPFIBP1 PPHLN1 PPIL6 PPL PPM1E PPM1L PPP1R13B PPP1R14C PPP1R17 PPP1R1A PPP1R7 PPP2R2C PPP3CA PPP4R4 PPP6R1 PRDM8 PRELID3A PRICKLE1 PRKAG2 PRKAR1B PRKAR2B PRKCB PRKCE PRKCG PRKCI PRKCQ PRMT8 PRR16 PRRG3 PRRT3 PRSS16 PRSS23 PRSS3 PRUNE2 PSD PTCH2 PTCHD1 PTGS2 PTH2R PTK2B PTPDC1 PTPN1 PTPN20 PTPN3 PTPRB PTPRD PTPRH PTPRK PTPRN2 PTPRO PTPRR PTPRU PTRH1 PUM3 PUS1 PUS10 PUS7 PXDN PXYLP1 PYGL QTMAN QTRT2 R3HDM1 RAB11FIP3 RAB11FIP5 RAB15 RAB23 RAB27B RAB37 RAB3D RAB40C RABGAP1 RABGAP1L RABL2A RAD18 RAD54B RAD9A RAI2 RALGPS2 RALYL RANBP10 RAP1GAP RAP1GAP2 RAP2B RAPGEF4 RAPGEF5 RAPGEFL1 RAPH1 RARRES1 RASA2 RASAL2 RASGEF1A RASGEF1C RASGRP1 RASL10A RASL11B RASSF5 RBBP8 RBFOX1 RBM11 RBM20 RBM24 RBM4 RBM48 RCE1 RCOR2 RDH12 RDH13 RECQL4 REEP1 REEP3 RETREG1 RFC3 RFC5 RFTN1 RFX8 RGS14 RGS4 RGS6 RGS7 RGS7BP RHCG RHEBL1 RHO RHOBTB1 RIIAD1 RIMKLA RIMS3 RIN1 RINT1 RIPK2 RIT2 RND1 RNF112 RNF144A RNF150 RNF175 RNF207 RNF212 ROCK2 ROPN1L RPGRIP1L RPRML RPS6KA3 RPS6KA6 RPS6KC1 RPS6KL1 RRAS2 RRP12 RRP15 RSPH1 RSPH14 RSPH3 RSPH9 RSPO3 RSU1 RTKN2 RTN2 RTN4R RTN4RL1 RTN4RL2 RWDD2B RXFP1 RYR2 SACK1D SAMD12 SAMD5 SANBR SATB2 SAXO2 SBK1 SCAI SCAND3 SCN2A SCN3A SCN3B SCN4B SCN8A SCPEP1 SDK2 SDR16C5 SEC14L5 SEC24D SELENON SEMA3A SEMA4F SEMA7A SERPINB8 SERPINF1 SERTAD2 SERTAD4 SETBP1 SFTPD SGCZ SGPP2 SGSM1 SH2D1B SH3BGRL2 SH3BP5 SH3GL2 SH3RF2 SHANK1 SHANK2 SHC3 SHISA9 SIDT1 SIPA1L1 SIRT4 SKAP2 SKP2 SLA SLC13A3 SLC16A10 SLC16A6 SLC17A6 SLC17A7 SLC24A4 SLC25A22 SLC25A34 SLC25A45 SLC26A4 SLC26A8 SLC29A2 SLC2A13 SLC2A6 SLC30A3 SLC30A4 SLC35D4 SLC35F2 SLC35F3 SLC36A1 SLC38A6 SLC38A7 SLC38A8 SLC39A10 SLC39A14 SLC41A2 SLC43A1 SLC4A10 SLC60A1 SLC60A2 SLC67A1 SLC68A1 SLC6A15 SLC6A7 SLC7A4 SLC8A2 SLC8A3 SLC8B1 SLC9A5 SLCO2A1 SLF1 SLIT1 SLIT3 SLITRK1 SLITRK5 SLN SLX4 SMAD1 SMAD3 SMAP1 SMIM17 SMIM32 SMIM43 SMN1 SMN2 SMPD3 SMPX SMS SMYD2 SNAI2 SNAP25 SNAP29 SNCA SNED1 SNRPN SNTG1 SNTG2 SNX16 SNX32 SOCS2 SOHLH1 SORCS1 SORCS3 SOSTDC1 SOX5 SPA17 SPAG1 SPAG6 SPATA18 SPATA2L SPATA33 SPATA7 SPATS2 SPDEF SPDL1 SPEF1 SPEF2 SPICE1 SPOCK1 SPON2 SPTBN2 SPTBN4 SRD5A1 SRGAP3 SRPK1 SRRM3 SRRM4 SRSF12 SSTR1 SSTR3 SSX2IP ST3GAL1 ST6GALNAC5 ST7 ST8SIA3 ST8SIA5 STAC2 STAP2 STARD4 STAT4 STAT6 STEAP1 STIL STK32C STK39 STK40 STMN2 STPG1 STRBP STRC STUM STX1A STX2 STX3 STXBP1 STXBP5L STYK1 SUSD4 SUSD5 SUV39H2 SV2B SVEP1 SVOP SYBU SYCE1 SYN2 SYN3 SYNDIG1 SYNJ1 SYNJ2 SYNPO SYNPO2 SYT1 SYT12 SYT16 SYT2 SYT3 SYT4 SYT5 SYT7 TAF4B TAMALIN TARBP1 TASP1 TBC1D19 TBC1D24 TBC1D3L TBCCD1 TBR1 TC2N TCERG1L TDO2 TDP1 TDRD9 TECTA TEDC2 TENM3 TENM4 TESC TESPA1 TEX26 TEX29 TFR2 TGFBR3L THBS3 THPO THRB TIFA TIGAR TIPE1 TLL1 TM6SF1 TM7SF3 TMEFF2 TMEM108 TMEM116 TMEM121B TMEM132D TMEM143 TMEM150C TMEM163 TMEM169 TMEM178A TMEM178B TMEM179 TMEM191B TMEM191C TMEM196 TMEM200A TMEM232 TMEM233 TMEM266 TMEM43 TMEM44 TMEM63C TMEM64 TMEM67 TMEM74 TMT1B TMTC1 TNFAIP6 TNFRSF11A TNFRSF18 TNFRSF19 TNFRSF25 TNFSF13B TNNT2 TNPO1 TNR TOM1L1 TOMM34 TONSL TOP6BL TPD52 TPMT TPX2 TRABD2A TRAF5 TRAF6 TRAM2 TRHDE TRIB3 TRIM11 TRIM17 TRIM36 TRIM46 TRIM54 TRIM58 TRIM69 TRIM9 TRIP13 TRNAU1AP TRPM2 TRPM4 TRPV2 TSGA10 TSHZ2 TSLIG3A TSPAN13 TSPAN17 TSPAN19 TTC39C TTF2 TTLL1 TTLL11 TTLL7 TUB TUBA1B TUBA8 TUBB3 TUSC3 TVP23A TWIST1 TXNRD3 TYRO3 TYRP1 UBE2E2 UBE2QL1 UBXN10 UCHL1 UHMK1 ULBP2 ULK4 UNC13A UNC13C UNC5A UNC5C UNC80 UPP2 URGCP USB1 USHBP1 USP35 USP43 USP9Y UTP4 VAT1L VEGFD VIPR1 VKORC1L1 VPS13A VRK1 VSNL1 VSTM5 VWA3A VWA7 WASF1 WDHD1 WDR17 WDR31 WDR54 WDR7 WNT10A WNT10B WSB2 WWC1 XKR7 XKR9 XRCC3 XYLT1 YBX2 YEATS2 ZBBX ZBTB18 ZBTB46 ZC2HC1A ZDHHC15 ZDHHC23 ZFHX2 ZFP64 ZFP69 ZFR2 ZFYVE28 ZGRF1 ZKSCAN3 ZMYND12 ZNF101 ZNF16 ZNF184 ZNF189 ZNF19 ZNF2 ZNF200 ZNF208 ZNF214 ZNF215 ZNF233 ZNF239 ZNF26 ZNF264 ZNF28 ZNF280C ZNF30 ZNF304 ZNF329 ZNF341 ZNF354A ZNF365 ZNF382 ZNF385B ZNF391 ZNF418 ZNF420 ZNF426 ZNF432 ZNF436 ZNF439 ZNF440 ZNF441 ZNF449 ZNF461 ZNF493 ZNF500 ZNF519 ZNF527 ZNF549 ZNF563 ZNF589 ZNF594 ZNF623 ZNF626 ZNF658 ZNF675 ZNF681 ZNF697 ZNF707 ZNF727 ZNF737 ZNF749 ZNF774 ZNF786 ZNF804A ZNF823 ZNF829 ZNF831 ZNG1C ZNG1E ZNG1F ZRANB3 ZSCAN31 ZWILCH ZWINT ZYX
